Source: Rummagene, which extracts columns of genes from supplementary tables. Genes are given as human symbols even where the study used another organism, and not in the table's order.

Genes (13): CELF4, ROR2, CDO1, ZNF662, HAND2, NDN, BHLHE22, DCAF12L1, EDNRB, CDH13, ZNF454, MSX1, RASSF1
Column: jcav16p0812.nxml-Table_1-Gene

Genes (18): TBX5, GHSR, H4C6, RASSF1, ADCYAP1, MLH1, HTR1B, BHLHE22, ASCL2, CDO1, MME, CDH13, SST, HAND2, GTF2A1, HOXA9, HAAO, ZIC1
Column: jcav16p0812.nxml-Table_2-Gene

Paper: PMC11705058
